Paper: PMC4618848
Source: Rummagene, which extracts columns of genes from supplementary tables. Genes are given as human symbols even where the study used another organism, and not in the table's order.

Column: pone.0140257.s003.xlsx-Sheet1-Gene_Symbol
Caption: All mutation data retrieved from these three source studies was collated and tabulated into **S1 Table**  Mutations identified in the TCGA KIRC, Sato et al, and Guo et al cohorts for 10 Genes Commonly Mutated in Clear cell Renal Cell Carcinoma.(XLSX)  Click here for additional data file
Genes (10): ARID1A, BAP1, KDM5C, KDM6A, PBRM1, PTEN, SETD2, STAG2, TP53, VHL
